Paper: PMC11794308
Gene lists read by software from the paper's tables and supplementary files (Rummagene). Names were converted to human gene symbols, whatever the organism studied; row order is not kept.

Column: DataSheet1.docx-1-Gene
Genes (233): RAB7A TLR3 SFTPD PTGS2 UQCRFS1 CD14 PLAUR ANO9 PPARD ANO6 SPHK1 UCP2 PLA2G15 CEBPB CAMK2D CLU QPCTL TNFSF13B SLC2A1 PLA2G6 MAPK13 SIRT1 NFATC4 PANX1 VPS11 ABCC11 MAP2K1 WDFY3 TGM2 ITGAV HIF1A ARG2 CD300LF S1PR5 MEGF11 ALOX15B IL6 ODC1 VTN NCF1 SLC16A1 ANXA1 TGFB1 AGER MAPKAPK2 GAPDH CASP7 S1PR1 ALOX12 RAB7B TGFBRAP1 ELMO1 CAMK2G ATP2A1 GULP1 UBE2D3 GPR18 TYRO3 P2RY2 DUSP2 CASP1 ELANE CAMK2A XKR6 XKR4 PPARG CAMK2B MAPK1 DYNLT1 PTPN6 AXL SLC66A1 PTGER4 ANO7 APOE LGR6 JAK2 RAB5C LIPA FPR3 HMGB1 XKR7 EPO LRP1 MAPK12 RAB14 DUSP7 ALOX15 ATP8A1 VPS33A XKR8 NR1H3 NFATC1 RAB5B ANG CRKL P2RY12 NFATC3 SIAH2 CREB1 MSR1 DUSP8 CX3CL1 CH25H IL10 EGLN3 RAB17 CD5L P2RY6 C1QB IL1RN ANXA2 ANO5 ABCA1 ATP11B RAC1 VPS8 STAB2 VPS41 ALDH2 LGALS3 NLRP3 CDC50A IL6R NFATC2 CPT1B ITGB3 CD24 C3 ATP8A2 GABARAP HAVCR1 PTGER2 DOCK1 BSG CPT1A SGK1 CRK CALR DUSP16 IRF3 FPR2 ALOX5 GAS6 KNG1 ATP2A2 TLR9 MBL2 TREM2 C1QA GPR101 TIMD4 HAVCR2 SPHK2 MFGE8 SCARF1 ARG1 RAB5A ADAM17 MAPK3 FN1 SIGLEC10 XKR9 FGL2 DUSP5 C1QC SIRPA PLGRKT ANO4 SIRPB1 ATP11A PTPN11 XRCC4 IFNB1 SIRPG ATP11C CD36 RXRA PROS1 PBX1 TGFB3 ANO3 GPR132 NRP2 EDIL3 THBS1 IGF2R ID3 PLG STAB1 VPS16 CD47 MTOR PECAM1 BCAR1 ABCG1 DUSP4 NR1H2 GATA2 PHACTR1 IL1B CASP3 EPOR SIRT6 NRF1 ACKR2 VPS18 SERPINA1 PTK2 ITGB5 NFE2L2 MAPK14 MAP2K2 SCARB1 DNMT3A CD274 CPT1C VPS39 ADAM9 NTN1 MAPK11 MEGF10 PLCG1 ARHGEF33 MERTK ARNT ADGRB1 MPO IL33 CX3CR1 ATP2A3 RHOA ADAM10
